Paper: PMC8059806 (part 7 of 52)
Gene lists read by software from the paper's tables and supplementary files (Rummagene). Names were converted to human gene symbols, whatever the organism studied; row order is not kept.

Column: pone.0249406.s001.xlsx-193b-Unnamed_2
Genes (1369): AACS, AARD, ABAT, ABCB8, ABCC5, ABCD3, ABCE1, ABCG8, ABHD5, ABHD8, ABR, ACE2, ACLY, ACOT13, ACRV1, ACSM2A, ACTL6A, ACVR1, ACVR2A, ADAMTS9, ADCYAP1, ADGRB3, ADGRL2, ADGRL3, ADH6, ADPRS, AFAP1L2, AFG1L, AGO2, AGO4, AHCYL2, AIFM2, AK3, AK4, AKAP10, AKAP8, ALDH18A1, ALDH2, ALDH3A2, ALG6, ALOX5AP, ALPK2, AMN1, AMOTL2, AMT, ANGPT2, ANGPTL4, ANGPTL7, ANK3, ANKMY2, ANKRD1, ANKRD10, ANKRD13C, ANKRD27, ANKRD39, ANKRD40, ANKRD49, ANKRD55, ANKRD65, ANKS6, ANXA5, ANXA6, AOAH, AP1M1, AP3M1, APBB2, APH1A, APMAP, APOA5, APOL3, AQP1, AQP4, AQR, ARCN1, ARF1, ARFGEF1, ARFIP1, ARHGAP18, ARHGAP42, ARHGEF2, ARHGEF6, ARIH1, ARL4A, ARL5A, ARL6, ARMC1, ARMC7, ARMCX3, ARPC1A, ARPP19, ASAH1, ASAP1, ASB2, ASF1B, ATAD1, ATAD2B, ATAT1, ATF3, ATG9A, ATOH1, ATOSB, ATP11B, ATP13A2, ATP1A2, ATP1B3, ATP6V0A1, ATP6V0A2, ATP6V1A, ATP6V1C1, ATP6V1D, ATP6V1F, ATP6V1G2, ATXN7L3B, AXIN2, BABAM2, BAG1, BAG3, BAIAP2, BANF1, BAZ1B, BAZ2A, BCAP29, BCAT2, BCL2L14, BCL2L2, BET1, BGN, BIRC5, BLOC1S5, BLOC1S6, BLVRA, BMPER, BNIP3L, BOLL, BPNT2, BTBD10, BTD, BZW2, C1QTNF3, C5AR2, C8B, CA3, CA7, CACYBP, CADPS, CALB1, CALCR, CALCRL, CALHM4, CAPZA2, CAPZB, CAST, CASZ1, CAV1, CAVIN1, CBFB, CBR4, CCDC117, CCDC120, CCDC126, CCDC127, CCDC136, CCDC50, CCDC62, CCDC77, CCDC86, CCDC88C, CCDC89, CCDC9, CCDC90B, CCER1, CCL21, CCN5, CCNDBP1, CCNE2, CCNI, CCNT1, CCR7, CCR9, CCSER1, CCT6B, CD14, CD1A, CD3D, CD46, CD86, CDC40, CDC42EP1, CDC7, CDNF, CDON, CDSN, CEBPG, CEBPZ, CEMIP2, CENPO, CEP85L, CERS5, CES2, CES4A, CETN2, CFI, CFL2, CGREF1, CHADL, CHCHD4, CHD2, CHD3, CHEK2, CHERP, CHI3L1, CHMP3, CHMP4C, CHST14, CHSY1, CHURC1, CIAO1, CIRBP, CISD3, CLDN12, CLDND1, CLEC7A, CLHC1, CLIP1, CLN3, CMC1, CNDP1, CNEP1R1, CNGA3, CNIH1, CNKSR1, CNKSR3, CNOT10, CNOT6, CNOT9, CNPY4, CNTLN, COA3, COA8, COBL, COG4, COG6, COL1A2, COL6A2, COL8A1, COMTD1, COPS7A, CORO2A, CORO7, CPE, CPEB3, CPEB4, CPLX3, CPM, CPNE1, CPNE3, CPNE6, CPSF4, CPSF6, CRADD, CREBL2, CREBZF, CREG1, CRK, CRLF3, CRLS1, CRYZ, CSAD, CSDE1, CSNK1G1, CSNK1G3, CSTF2, CTDSPL2, CTNS, CUTC, CUX2, CWC27, CXADR, CXCL12, CXXC1, CYB5B, CYP19A1, CYP2C18, CYP2R1, CYP2U1, CYP4A11, CYP4A22, CYP4V2, CYTH4, DAAM1, DAPK3, DBI, DBT, DCAF11, DCAF6, DCLK1, DCN, DCP1A, DDHD2, DDI1, DDX20, DDX21, DDX3Y, DDX41, DDX6, DENND3, DENND4B, DENND4C, DFFA, DGKE, DHRS13, DHX40, DIAPH3, DIP2A, DIP2B, DIRAS2, DIS3L, DLGAP3, DMD, DMP1, DNAJC15, DNAJC16, DNAJC24, DNAJC25, DNAJC27, DNAJC30, DNASE2B, DNTT, DOCK5, DOLPP1, DOP1B, DPH3, DPH6, DPYSL2, DR1, DRC7, DTNA, DUS2, DUS4L, DUSP19, DYNLT3, E2F4, EAPP, EBAG9, ECHDC1, ECSCR, ECT2, EDEM1, EDEM2, EEF1A1, EEF2, EFNA1, EFS, EGR4, EI24, EIF2A, EIF2B2, EIF3E, EIF3L, EIF4A1, EIF4EBP3, EIF5, ELK1, ELMO2, ELMOD2, ELOF1, ELP3, EMC10, EME1, EMX2, ENC1, ENPEP, ENSA, EP400, ERAP2, ERCC6L, ERG, ERLIN1, ERLIN2, ERLN, ESAM, ESCO1, ETFRF1, EXO1, EXOC5, F2R, F9, FAABTP, FAF1, FAM114A2, FAM120B, FAM13A, FAM177A1, FAM53C, FARP1, FAS, FASTKD3, FBN1, FBXL3, FBXO36, FBXO44, FBXO8, FDX1, FEM1A, FERMT1, FGB, FGD1, FGD4, FGF2, FGF20, FILIP1, FITM2, FKBP1B, FLCN, FLNB, FLRT3, FMO2, FNBP1L, FNDC3A, FOLH1, FOSL2, FOXC2, FOXI1, FPGT, FRMD4A, FRMD6, FTL, FTSJ1, FXYD6, FZD1, G6PC1, GAB1, GABARAPL2, GABBR1, GAD1, GADL1, GALNT1, GALNT14, GALNT16, GAN, GANAB, GAS7, GATA3, GCNT2, GDAP1, GDAP2, GDPD1, GET3, GIMAP5, GIMAP7, GINS4, GJA5, GJB2, GLS2, GLUL, GMEB2, GMFB, GNAO1, GNG7, GNPDA1, GNS, GOLGA7, GOLM2, GOLPH3, GORASP2, GOSR2, GOT1, GPAM, GPAT4, GPBP1, GPC1, GPD2, GPHN, GPR6, GPR65, GPR85, GPRC5A, GRIA2, GRPEL2, GSDME, GSTA5, GSTK1, GTF3C1, GUCY1A1, GUCY2F, GYS1, GZMA, H1-3, H1-4, H2AC25, H2BC15, H2BC3, HACD3, HADHB, HAPLN1, HAUS5, HBEGF, HCFC2, HCLS1, HDAC1, HEATR1, HEATR3, HEMK2, HES6, HIRA, HK2, HLA-DQA1, HMBOX1, HMG20A, HMGA1, HMGN2, HNF4G, HNRNPA1, HNRNPDL, HNRNPH3, HNRNPLL, HNRNPR, HOMER1, HORMAD1, HOXA5, HOXA9, HOXC4, HOXD9, HP1BP3, HPCAL1, HPCAL4, HS3ST5, HSD17B10, HSD17B12, HSD17B13, HSD17B6, HSPA4, HSPD1, HTR2A, ICA1, IFNGR1, IGF2, IGFBPL1, IKZF2, IL1A, IL4R, ILDR1, ILDR2, ILF3, IMPA1, INTS4, IPMK, IPO11, IQGAP1, IRAG1, IRAK4, IRF6, IRX2, ISG20L2, IST1, ITCH, ITGA3, ITGB1, ITPRID2, ITPRIP, IVD, JAK1, JAKMIP2, JCAD, JOSD1, KCNIP2, KCNJ10, KCNJ11, KCNJ2, KCNMB1, KCTD20, KDELR3, KDM3B, KDR, KHDC4, KIAA1143, KIF15, KIF2A, KIF3C, KIT, KLF12, KLF4, KLF5, KLF6, KLF8, KLHL27, KPNA1, KRT10, KRT33A, KRT35, LANCL1, LAPTM4A, LAPTM4B, LAPTM5, LARS2, LATS1, LCMT1, LCORL, LCP1, LDAF1, LDLR, LEP, LIG3, LIG4, LIMD2, LIN7B, LIN7C, LMO4, LNP1, LOXL2, LOXL3, LPL, LPO, LRATD2, LRIF1, LRIG2, LRP11, LRRC18, LRRC20, LRRC39, LRRC57, LRRC58, LRRFIP1, LSM12, LSM6, LTV1, LY6G6D, LY75, LYN, LYPLAL1, LYRM2, LZTS2, LZTS3, M6PR, MACO1, MADD, MAEL, MAFF, MALL, MAN2B1, MANBA, MAP3K12, MAP3K4, MAP4K5, MAPK14, MAPK8, MAPK8IP1, MARK1, MARVELD3, MASP2, MAT1A, MBLAC2, MC2R, MCAM, MCAT, MCC, MCL1, MCRIP1, MED15, MED20, MED9, MEGF10, MEI1, METAP2, METTL9, MFAP3, MFSD6L, MGAT4B, MGRN1, MICU1, MID1, MID1IP1, MIEF1, MIER1, MINPP1, MIS12, MLLT11, MLX, MMP16, MMS22L, MOB3A, MOB3B, MOCS2, MOSPD1, MPDZ, MPP7, MPPED2, MPV17L, MPZL3, MRAS, MRO, MROH1, MRPL1, MRPL11, MRRF, MS4A18, MSL1, MSL3, MSMO1, MSN, MSRB2, MTA1, MTARC2, MTCP1, MTHFSD, MTMR3, MTMR7, MTMR9, MTNAP1, MTTP, MXD4, MXI1, MYC, MYCBP2, MYL9, MYO1B, MYO5A, MYOG, MYOM1, MYOZ3, N4BP2L1, NAA50, NABP1, NAIF1, NANOG, NAT1, NBEA, NBEAL1, NCDN, NCF2, NCK2, NCOA7, NCSTN, NDFIP2, NDRG3, NDRG4, NDST1, NDST3, NDUFB11, NEDD4, NEIL1, NEK1, NEK4, NFE2L3, NFKBIL1, NHLRC2, NID2, NKAPL, NKD1, NKIRAS1, NLGN2, NLK, NMD3, NME1, NMRAL1, NMT2, NNAT, NOD1, NOD2, NOL10, NOL4, NONO, NR1I2, NR2E1, NRAS, NRBP1, NRIP3, NRM, NRSN2, NSDHL, NTF3, NTPCR, NTS, NUDCD1, NUDT15, NUDT4, NUDT7, NUP43, NUSAP1, NWD1, OASL, OAT, OLFML1, OOEP, OPALIN, OR12D2, ORC2, ORC6, ORMDL1, OSBPL11, OSTF1, OSTM1, OTUD4, OVGP1, OXLD1, P2RY13, P4HA3, PACSIN2, PAFAH2, PAK1, PALS1, PAM, PANK1, PANK3, PAOX, PAQR3, PARD6G, PARK7, PARP12, PATJ, PATL1, PBRM1, PBX4, PCCA, PCCB, PCDH8, PCDHA13, PCDHGC3, PCGF5, PCLAF, PCMTD1, PCP4L1, PCTP, PDCL3, PDE1A, PDE4B, PDE8A, PDGFD, PDHA1, PDSS1, PDXP, PECAM1, PERP, PEX11B, PEX12, PEX14, PFDN1, PFKFB2, PFKFB3, PFN1, PFN2, PGAM1, PGAP2, PGAP4, PGM5, PGPEP1, PHF20, PHKB, PHOSPHO1, PHTF2, PIGM, PIGR, PIK3CG, PIP4P1, PIPOX, PISD, PKIG, PLA2G12A, PLA2G2F, PLA2R1, PLAC8, PLAU, PLCG1, PLD4, PLEK2, PLEKHB2, PLEKHF2, PLEKHO2, PLIN1, PLIN5, PLP1, PLPPR2, PLXDC1, PMPCA, PNKD, PNMA8A, PNRC2, POC1B, PODXL, POF1B, POFUT3, POGK, POGZ, POLD2, POLD3, POLDIP2, POLG, POLR1G, POLR2K, POLR3A, POP7, POU2AF1, PPARGC1A, PPFIA4, PPIE, PPIL1, PPIP5K1, PPP1CB, PPP1CC, PPP1R3C, PPP2R2A, PPP2R5C, PRDM1, PRELID2, PRICKLE1, PRIM1, PRKAA1, PRKACB, PRKCB, PRKCI, PRMT2IP, PRNP, PRPF38A, PRR3, PRRG4, PRSS8, PRUNE1, PRUNE2, PSEN1, PSMD4, PSME4, PSTPIP2, PTCD3, PTER, PTGES3, PTGIS, PTGS2, PTMA, PTPA, PTPN2, PTPN9, PTPRG, PXDC1, PYGO2, PYROXD1, RAB15, RAB1A, RAB26, RAB29, RAB35, RAB3IL1, RAB40B, RAB4B, RAB6B, RAB7B, RAB8B, RABEP1, RAC2, RAD17, RAD18, RAD9B, RAF1, RAI14, RANBP9, RANGAP1, RAP2B, RAP2C, RAPGEF4, RARA, RARS1, RASA1, RASGEF1C, RASGRP1, RASGRP3, RASSF2, RASSF5, RB1, RBM22, RBM23, RBM43, RCAN1, RCAN3, RCL1, RCSD1, RDM1, RDX, REEP2, RELCH, RELT, RERG, RFC1, RFC5, RFK, RFX7, RGL2, RGP1, RGS16, RHOB, RHOT1, RIC3, RIMS2, RIT1, RMND5B, RNF135, RNF144B, RNF185, RNF216, ROPN1L, RP2, RPA1, RPA3, RPH3AL, RPL22L1, RPP14, RPP25L, RPP30, RPRD1B, RPUSD3, RRBP1, RSL24D1, RSPO3, RSRC2, RTN2, RUMY1, RUNDC3B, RUSC1, S100A14, S1PR2, SACM1L, SAP18, SARM1, SART1, SATB1, SCAMP5, SCD5, SCIN, SCN1B, SCN2A, SCO1, SCRN1, SCYL3, SDC1, SDCBP2, SELP, SEMA4A, SEMA6D, SENP7, SEPTIN10, SEPTIN3, SERPINA10, SERPINB2, SERPINB5, SETD6, SF3B1, SFT2D1, SFXN3, SHD, SHMT1, SHOC2, SHROOM1, SIDT2, SIGMAR1, SIK2, SIK3, SINHCAF, SIRAL2, SIRPA, SIRT1, SIRT7, SIX1, SKAP2, SLC11A2, SLC12A1, SLC14A1, SLC15A4, SLC17A7, SLC1A4, SLC20A1, SLC25A20, SLC25A24, SLC25A26, SLC25A31, SLC25A34, SLC25A5, SLC29A1, SLC29A2, SLC2A3, SLC2A5, SLC31A2, SLC35A1, SLC35A2, SLC35A3, SLC35E2B, SLC35E3, SLC35F5, SLC35G2, SLC38A10, SLC39A9, SLC48A1, SLC4A7, SLC66A3, SLC68A1, SLC6A1, SLC71A1, SLC7A6OS, SLC7A8, SLC9A6, SLC9A9, SLCO1A2, SLCO2B1, SLMAP, SMAD5, SMARCA2, SMPD3, SMUG1, SMYD1, SNAPC5, SNRPF, SNUPN, SNX10, SNX16, SNX20, SOCS2, SORBS1, SORL1, SP1, SP140L, SPA17, SPARC, SPAST, SPATA7, SPATS2, SPON1, SPRY2, SPSB1, SPSB2, SPTAN1, SPTSSA, SRP72, SRPK1, SRSF10, SRSF2, SRSF4, SRSF6, SS18, SS18L1, SSH3, SSU72, ST13, ST3GAL6, ST7, ST8SIA6, STAM, STAMBP, STAP1, STAT1, STEAP2, STING1, STK26, STK38, STK38L, STMP1, STRADB, STX10, STX18, STX1A, STXBP3, SUCLG2, SULT4A1, SUPT16H, SUPT4H1, SUPT6H, SUPV3L1, SURF2, SV2B, SWAP70, SYCE2, SYDE2, SYNGR2, SYNGR3, SYNJ1, SYP, SYT11, TAF13, TBC1D14, TBC1D5, TBCB, TBCC, TCEANC2, TCHHL1, TCHP, TCP11L2, TEC, TENT5D, TEX261, TFAP2A, TFDP2, TGM2, TGM5, THBD, THBS1, THEMIS, THNSL2, THSD7A, THTPA, THY1, TIFA, TIMM23, TIMM44, TINF2, TIPIN, TKTL2, TLK2, TLNRD1, TM9SF3, TMBIM6, TMEM129, TMEM140, TMEM143, TMEM144, TMEM145, TMEM161B, TMEM168, TMEM170A, TMEM182, TMEM184C, TMEM213, TMEM215, TMEM229B, TMEM231, TMEM50A, TMEM50B, TMPRSS13, TMSB4X, TMT1A, TMX4, TNFAIP8, TNFRSF11B, TNFRSF19, TNFRSF1B, TNFSF18, TNFSF8, TNK1, TNKS2, TNS1, TOB2, TRAFD1, TRAPPC11, TREM2, TRIAP1, TRIM2, TRIM29, TRIM6, TRIM9, TRPM7, TSC22D1, TSEN54, TSLIG3C, TSPAN17, TSPAN33, TSPYL1, TSPYL2, TTC22, TTC4, TTLL11, TUBGCP4, TWSG1, TXN, TXNDC12, TXNDC15, TXNIP, TYK2, TYR, UBA5, UBA6, UBAC2, UBB, UBE2D4, UBE2I, UBE2L6, UBE2O, UBE2Z, UBE3A, UBL3, UBN1, UBQLN3, UBR3, UBR7, UCK1, UGDH, UGT3A1, ULK2, UNC119, UNC13B, UNC5B, UPF3A, UQCC1, URB2, USP10, USP22, USP46, USP8, UTP15, VAMP3, VASP, VAT1, VAV3, VDAC1, VIPAS39, VMA21, VMAC, VMP1, VPS11, VPS36, VPS37A, VPS4A, VPS54, VRK3, VSIG1, VSTM1, VSTM2A, VWA3B, WASF2, WDHD1, WDR20, WDR45B, WEE1, WIPF1, WLS, WNK1, WWP2, XKR8, YARS2, YBX2, YIPF6, YIPF7, YTHDC2, YTHDF1, YWHAE, ZBTB1, ZBTB21, ZBTB8A, ZC3H18, ZDHHC14, ZDHHC5, ZDHHC6, ZDHHC9, ZFAND1, ZFAND3, ZFAND4, ZFAND5, ZFP36, ZFX, ZHX1, ZMYM3, ZMYM6, ZMYND8, ZNF148, ZNF184, ZNF200, ZNF226, ZNF266, ZNF34, ZNF341, ZNF362, ZNF384, ZNF419, ZNF423, ZNF451, ZNF500, ZNF502, ZNF512, ZNF554, ZNF566, ZNF592, ZNF667, ZNF674, ZNF677, ZNF891

Column: pone.0249406.s001.xlsx-199c-Unnamed_1
Genes (1911): AACS, AATF, ABCD3, ABCE1, ABCF2, ABHD17B, ABHD17C, ABHD5, ABRAXAS1, ABT1, ACBD3, ACER1, ACOT7, ACP2, ACSBG1, ACTG1, ACYP1, ACYP2, ADAM19, ADAMTS1, ADAMTS6, ADCK1, ADCY6, ADCY7, ADCYAP1, ADD2, ADGRF5, ADGRL2, ADGRL4, ADH4, ADH5, ADH6, ADIPOR2, ADORA2B, ADPRM, AEBP2, AFM, AGFG1, AGK, AHCYL1, AK3, AK5, AKAP1, AKAP10, AKAP8, AKIP1, AKIRIN1, AKR1D1, AKT3, ALDH5A1, ALDH7A1, ALDH8A1, ALG10, ALG14, ALG6, ALKBH3, AMD1, AMMECR1, AMN1, ANAPC13, ANGPTL1, ANGPTL2, ANGPTL4, ANGPTL5, ANGPTL7, ANKH, ANKIB1, ANKLE2, ANKMY2, ANKRD13C, ANKRD17, ANKRD27, ANKRD46, ANKRD6, ANKRD65, ANKZF1, ANTXR2, ANXA2, ANXA8, AOX1, AP1S3, AP3M1, APC, API5, APLF, APLP2, APOBEC1, APOBEC3A, APOF, APOLD1, APP, APPBP2, APPL2, AQP4, ARFGEF1, ARFIP1, ARG1, ARG2, ARHGAP18, ARHGAP24, ARHGAP36, ARHGAP42, ARHGEF2, ARHGEF3, ARHGEF39, ARID2, ARL10, ARL6, ARL6IP6, ARLN, ARMC1, ARMC10, ARMCX3, ARPP19, ARPP21, ARRDC3, ARSB, ARV1, ASAH1, ASAP1, ASB3, ASCC3, ASH1L, ASPA, ASPN, ATAD2B, ATG101, ATG13, ATG14, ATG2B, ATG4D, ATIC, ATOSA, ATP1B4, ATP2A2, ATP5MC2, ATP5MC3, ATP6V0A2, ATP6V0E1, ATP6V1A, ATP6V1B2, ATP6V1D, ATP6V1H, ATP9B, ATPAF2, ATXN1, ATXN10, ATXN7L3B, AXIN2, AZIN1, B3GALT2, B3GLCT, B3GNT3, B4GALNT2, B4GALT4, BAALC, BAIAP2L1, BAMBI, BAZ2A, BBS2, BBS7, BBX, BCAS1, BCL2A1, BCL2L14, BCLAF1, BCO2, BET1, BET1L, BEX3, BLOC1S2, BLOC1S5, BLTP3B, BMP2, BMP2K, BNIP3, BNIP3L, BOD1, BORCS7, BPIFC, BRI3, BTG2, BTG3, BTNL2, BZW1, BZW2, C14orf119, C1QC, C6, C9orf40, CA13, CA14, CA5B, CA8, CAB39, CALB1, CALCOCO2, CALCRL, CALML4, CAMK1G, CAMK2A, CAMK2D, CANX, CAPN2, CAPRIN1, CAPZA1, CARTPT, CASC3, CASP2, CASP3, CASQ1, CAST, CATSPERT, CAV3, CAVIN1, CAVIN2, CBLL1, CBS, CCDC116, CCDC117, CCDC127, CCDC3, CCDC39, CCDC73, CCDC82, CCDC90B, CCDC97, CCKBR, CCL4, CCM2, CCN2, CCNB1IP1, CCNC, CCNDBP1, CCNG1, CCNG2, CCNT1, CCNT2, CCR5, CCT2, CCT5, CD200R1, CD247, CD302, CD36, CD46, CD47, CD55, CD69, CD8A, CDC23, CDC27, CDC40, CDC42, CDC42SE1, CDC42SE2, CDC50A, CDC7, CDCA8, CDH11, CDH18, CDH2, CDK1, CDK18, CDKL1, CDKN2AIP, CDKN2B, CDR2, CDS2, CDV3, CDYL, CENPA, CENPC, CENPI, CENPK, CENPQ, CEP19, CEP63, CEP70, CEP95, CERS2, CERS3, CETN3, CFAP100, CFAP69, CFAP97, CFL2, CFTR, CGGBP1, CHAC1, CHD2, CHEK1, CHERP, CHGB, CHIC2, CHKA, CHMP5, CHN2, CHRD, CHST1, CHST12, CHST14, CHST2, CHSY1, CHTF8, CHUK, CHURC1, CIAO1, CIAO2A, CILK1, CILP2, CIPC, CISD2, CITED2, CKB, CKS2, CLDN11, CLDND1, CLEC1A, CLIC2, CLIP1, CLK3, CLK4, CLTRN, CLYBL, CMTM5, CMTM6, CNEP1R1, CNN3, CNOT1, CNOT6, CNOT6L, CNOT9, CNP, CNTLN, CNTNAP4, COA5, COBL, COG2, COG5, COG8, COIL, COL11A1, COL3A1, COL8A1, COLGALT1, COMMD10, COMMD2, COPS2, COPS7B, COQ10A, COQ10B, COQ3, COQ8A, CORO1B, CORO2A, COX6B2, COX6C, CPE, CPEB2, CPEB3, CPEB4, CPLX3, CPM, CPNE3, CPSF2, CPSF4, CRBN, CRCT1, CREB3L4, CREBRF, CREBZF, CRELD2, CRHR2, CRISPLD1, CRISPLD2, CRK, CRMP1, CRYM, CRYZ, CS, CSE1L, CSN1S1, CSNK1D, CSNK1G1, CSNK1G3, CSNK2A2, CSPP1, CSRP2, CSTF1, CSTF2, CT47B1, CTCF, CTDSPL2, CTNND1, CTSL, CTSS, CTTNBP2NL, CUEDC2, CUL3, CWC25, CXCL3, CXCL6, CXCL8, CXXC5, CYP19A1, CYP2R1, CYP2U1, CYP3A5, CYSLTR2, CYTH4, DAAM1, DAB2, DAGLB, DAW1, DAZAP2, DAZL, DBF4, DCAF12, DCLK1, DCP1A, DCTN2, DDAH1, DDHD2, DDIT4, DDX39A, DDX3X, DDX59, DDX6, DEDD, DENND10, DENND2B, DENND5A, DGKE, DHCR7, DHRS4, DHX40, DIP2B, DKK1, DLG3, DLG5, DLGAP3, DLGAP5, DLX5, DMD, DMTF1, DNAJB6, DNAJC16, DNAJC18, DNAJC22, DNAJC27, DNAJC6, DNAJC7, DNAL1, DNMBP, DNTT, DOCK10, DOCK11, DOCK9, DOLPP1, DPAGT1, DPP10, DPPA3, DPY19L4, DPY30, DPYD, DPYS, DPYSL2, DPYSL5, DR1, DRC9, DSE, DSG1, DSTYK, DTNA, DUSP1, DUSP10, DUSP12, DYNC1I1, EAPP, EBAG9, ECEL1, ECT2, EDEM1, EDEM2, EDNRA, EED, EFCAB7, EFEMP1, EFHD1, EFNA2, EFNB2, EID1, EIF2AK3, EIF2B2, EIF3B, EIF4G2, EIF5, ELMO2, ELOVL4, EMCN, EML4, ENDOU, ENDOV, ENHO, ENOX1, ENPEP, ENPP2, ENPP4, ENTPD3, EOGT, EPB41L4A, EPB41L5, EPC2, EPHX4, EPM2A, EPS15, ERAP1, ERBB3, ERCC6L2, ERMP1, ESCO2, ESD, ESRP1, ESS2, ETV5, EVL, EXO5, EXOC5, EXOC6, EZH2, EZR, F13A1, F2R, F8, F9, FAABTP, FABP7, FAIM, FAM117B, FAM124B, FAM13A, FAM149B1, FAM151B, FAM162B, FAM168B, FAM177A1, FAM184B, FAM193B, FAM3C, FAR1, FASLG, FASN, FBH1, FBL, FBLIM1, FBN2, FBXL14, FBXL17, FBXL20, FBXL3, FBXO21, FBXO3, FBXO36, FBXO6, FCHO2, FCRL1, FDFT1, FER, FETUB, FGB, FGD6, FGF2, FILIP1, FKBP14, FKBP7, FKRP, FLACC1, FLRT3, FLVCR1, FMO4, FN1, FNBP1L, FOLH1, FOS, FOSB, FOXA3, FOXO4, FOXP2, FRMD4B, FTO, FUBP3, FUNDC1, FXR1, G3BP2, GAB1, GABPB2, GABRA1, GAD1, GALM, GALNT11, GALNT18, GALNT7, GAPT, GARIN1B, GASK1B, GATA2, GATM, GBE1, GCA, GCNT3, GDE1, GDF10, GDI1, GDPD1, GFM2, GFRA1, GFRA3, GID8, GIMAP4, GIMAP7, GINS4, GIT2, GJA1, GJB1, GJB2, GLDC, GLMN, GLRX5, GLT8D2, GLTP, GLUD1, GMEB2, GMFB, GML, GNAI3, GNAT1, GNB1, GNPDA2, GNS, GOLGA4, GOLGA7, GOLGA7B, GOLM2, GOT1, GPALPP1, GPAM, GPATCH2, GPD2, GPR146, GPR52, GPR65, GPR85, GPSM2, GPX3, GPX7, GPX8, GRB14, GRHL1, GRPEL2, GRSF1, GRWD1, GSDMB, GSKIP, GSN, GSPT1, GSR, GTF2A2, GTF2E1, GTF2H3, GUSB, GYS2, H1-3, H2AZ1, H2AZ2, H2BC3, H3-5, HABP4, HACD3, HACD4, HACE1, HAL, HAPLN1, HAS2, HAT1, HCFC2, HDHD2, HEBP2, HEG1, HERC3, HES2, HEY2, HHIP, HMGCS1, HMGN2, HMGN3, HMGN4, HMGXB4, HMMR, HNF4G, HNRNPA1, HNRNPAB, HNRNPDL, HNRNPF, HNRNPH2, HNRNPUL1, HOMER1, HOXA10, HOXA9, HOXD4, HPCAL4, HPRT1, HPS1, HPS3, HROB, HSD17B13, HSD17B7, HSDL1, HSDL2, HSP90AA1, HSPA9, HSPBAP1, HTR4, HUWE1, IAH1, ICE2, IDH2, IDH3B, IER3, IER3IP1, IFIT5, IFNAR1, IFT80, IGIP, IKZF2, IKZF5, IL10, IL16, IL17RB, IL20RA, IL33, IL36RN, IMMT, IMPA1, IMPACT, INA, INPP5D, INTS4, IPO8, IQGAP1, IQUB, IRAG1, IRAK4, IRF1, IRF6, IRF8, IRX2, ITGA3, ITGA8, ITGB1, ITGB8, ITK, ITPKC, ITPR1, ITPRID2, ITPRIP, IVD, JAGN1, JAM3, JDP2, JMJD1C, JPH1, JUN, JUNB, KANK4, KAT7, KBTBD2, KCNA4, KCNC4, KCNE4, KCNJ10, KCNMB4, KCTD10, KCTD18, KCTD4, KCTD6, KCTD7, KDELR3, KDM3A, KHDC4, KHDRBS3, KIAA1143, KIF11, KIF20B, KIF21A, KIF2A, KIF3B, KIF5B, KIFAP3, KIFBP, KIT, KLC2, KLF6, KLHDC1, KLHL17, KLHL18, KLHL20, KLHL21, KLHL33, KLHL41, KMT2E, KNG1, KNOP1, KPNA1, KPNA2, KPNB1, KRAS, KRR1, KRTAP13-1, L2HGDH, L3MBTL3, LAMP5, LANCL1, LARS2, LAT, LBP, LCORL, LDAF1, LDHA, LDHD, LDLR, LEO1, LEP, LEPROT, LFNG, LGALS3, LHCGR, LHFPL2, LHX2, LIMCH1, LIMK2, LIN52, LIPI, LITAF, LIX1L, LMO3, LMO4, LMTK2, LNP1, LNX1, LNX2, LOX, LPL, LRATD2, LRP12, LRRC10, LRRC20, LRRC39, LRRC49, LRRN4CL, LRRTM3, LSM14A, LSM3, LSM5, LUC7L3, LUM, LY75, LY9, LYG2, LYPD1, LYPLAL1, LYSET, LZTS3, M6PR, MACO1, MACROH2A1, MAFF, MAGEA11, MAGEE2, MAGEF1, MAGI3, MAK, MAN1A1, MAN2A1, MAP1LC3B, MAP2K1, MAP3K11, MAP3K13, MAP3K4, MAP3K5, MAP3K8, MAP6D1, MAPK10, MAPK8, MARCHF7, MARCKS, MARK1, MARS2, MATN2, MBD4, MBD6, MBNL1, MBNL2, MBOAT1, MC2R, MCAT, MCC, MCFD2, MCPH1, MDM2, MED14, MED20, MED22, MED26, MED4, MED6, MED9, MEF2A, MEF2D, MEGF10, MEIS1, MEIS2, MELK, MEPCE, MESD, MEST, METTL14, METTL17, METTL21A, MFAP1, MFAP3, MFSD2A, MFSD8, MGRN1, MIA3, MICALL1, MID1, MINAR2, MLF2, MLLT11, MMD, MMD2, MME, MMP1, MMP15, MMP19, MOB4, MOK, MON1B, MORC3, MORN3, MOSPD1, MPDZ, MPP7, MPZL1, MPZL2, MPZL3, MRAS, MRPL51, MRPL53, MRPS21, MRPS27, MRS2, MRTFB, MSANTD4, MSH2, MSL3, MSN, MSRB2, MSTN, MSX1, MTCH2, MTF1, MTFR1L, MTMR10, MTMR11, MTMR2, MTMR6, MTOR, MTSS1, MTTP, MTX1, MTX2, MXD1, MXD3, MYB, MYL12B, MYO1B, MYOT, NAA15, NAB1, NACA, NACC1, NADSYN1, NAGA, NAGLU, NAGPA, NANP, NAP1L5, NAPB, NARF, NARS1, NCAM2, NCBP1, NCKAP1L, NCOA7, NDE1, NDEL1, NDFIP1, NDUFA12, NDUFAF4, NDUFS6, NDUFV2, NEDD9, NEK4, NEK6, NENF, NET1, NEU3, NEURL4, NEUROD1, NEUROD6, NFE2L2, NFX1, NFYB, NHEJ1, NHLRC2, NID2, NIP7, NKAPL, NKRF, NKX2-1, NLK, NMB, NMD3, NMUR2, NOD2, NOL10, NOL4, NOL6, NOP10, NOP14, NOP16, NPRL2, NPY1R, NR1H4, NR2F2, NR4A2, NRAS, NRIP3, NSA2, NSL1, NSMCE3, NSUN2, NSUN3, NT5C2, NT5DC1, NTAQ1, NTF3, NTPCR, NTRK2, NUCKS1, NUDCD1, NUDT11, NUDT12, NUDT17, NUDT4, NUDT7, NUDT9, NUP188, NUP35, NUP37, NUP43, NUP58, NUP88, NUSAP1, NXN, NXT2, OAZ2, OBI1, OCEL1, ODAD4, ODF4, OGT, OLA1, OLFML1, OLR1, OMG, ORC2, ORMDL2, OSBP2, OSBPL11, OSBPL1A, OSTM1, OTC, OTUD4, OXLD1, OXNAD1, OXTR, P2RY13, P2RY14, P4HA1, PABPC1, PABPN1, PACSIN1, PACSIN2, PADI1, PAFAH2, PAGE4, PALM2AKAP2, PANK3, PANX2, PAOX, PAPSS1, PAQR3, PAQR8, PARN, PARP9, PAXBP1, PBRM1, PCBP4, PCCB, PCDH1, PCDH18, PCDH8, PCDHB11, PCDHGA2, PCGF5, PCK1, PCLAF, PCMTD1, PDCD4, PDCD6, PDCD6IP, PDCL3, PDE4DIP, PDE5A, PDE6D, PDGFRA, PDHB, PDK2, PDK4, PDLIM2, PDLIM3, PDRG1, PDXDC1, PDZD11, PDZD8, PDZK1, PEA15, PEBP1, PELI1, PEX11A, PEX11B, PEX12, PEX19, PFDN6, PFKFB2, PGAM1, PGAP4, PGM2L1, PGRMC2, PGS1, PHACTR3, PHETA2, PHF1, PHF11, PHF12, PHF3, PHLDA1, PHYH, PHYHIPL, PHYKPL, PI4K2A, PI4K2B, PID1, PIGM, PIK3CG, PIK3R4, PILRA, PIP5K1A, PIP5K1C, PITPNA, PITPNB, PKIA, PKIB, PLA2G12A, PLA2G4A, PLA2R1, PLAT, PLCG1, PLCL2, PLEKHB2, PLEKHH1, PLEKHO2, PLIN2, PLK4, PLN, PLOD2, PLPBP, PLPP1, PMM2, PMPCB, PNMA1, PNMA2, PNMA8A, PNRC1, POFUT3, POGK, POGLUT1, POGZ, POLD3, POLDIP3, POLL, POLR1F, POLR2K, POLR3D, POM121L2, POMGNT1, POP7, PPARG, PPARGC1A, PPAT, PPCS, PPIC, PPIL2, PPIL4, PPM1K, PPP1CC, PPP1R14C, PPP1R16B, PPP1R21, PPP1R8, PPP2CA, PPP2CB, PPP2R2A, PPP2R3A, PPP2R5A, PPP6R3, PRDX1, PRDX6, PRELID2, PRELID3B, PRICKLE1, PRIM2, PRIMA1, PRKAA1, PRKAB1, PRKACB, PRKCQ, PRND, PROCA1, PRP4K, PRPF38A, PRPF39, PRPS1, PRPSAP2, PRR3, PRRG4, PRUNE1, PRUNE2, PSAT1, PSMA2, PSMA7, PSPC1, PSPH, PTBP1, PTCD2, PTER, PTGER2, PTGES3, PTGS1, PTGS2, PTPN2, PTPN5, PTPN9, PTPRK, PTPRQ, PTPRZ1, PTS, PTX3, PUDP, PUM1, PYROXD1, QKI, RAB11FIP5, RAB12, RAB15, RAB18, RAB19, RAB1A, RAB2A, RAB2B, RAB30, RAB33B, RAB3GAP2, RAB3IP, RAB4A, RAB6A, RAB9A, RABEP1, RABGAP1, RABGAP1L, RABGEF1, RAD1, RAD18, RAD21, RAD23B, RAD51, RAD51C, RAD9B, RAE1, RAG2, RALGAPB, RANBP9, RAP1B, RAP2B, RAP2C, RAPGEF2, RAPGEF4, RARA, RASD2, RASEF, RASGRP1, RAVER1, RB1, RB1CC1, RBBP7, RBFA, RBL2, RBM46, RBM6, RBX1, RCAN1, RCHY1, RCN2, RCOR3, RCSD1, RDX, REEP1, REEP5, RELCH, REV1, RFC5, RFK, RFX4, RFX7, RFXAP, RGS1, RGS13, RGS2, RHBDD3, RHBG, RHOBTB1, RHOU, RHPN2, RIC3, RICTOR, RIOK3, RIOX1, RIPK4, RIT1, RLBP1, RNASEH2B, RND3, RNF111, RNF145, RNF19A, RNF4, RNF44, RNF6, RNFT1, RP2, RPAIN, RPAP3, RPE65, RPL39, RPL7, RPL7A, RPP25L, RPP40, RPRD1A, RPS6KA5, RPS6KC1, RPS8, RRAGB, RRAGD, RRBP1, RRM1, RRM2, RRM2B, RRP1, RRP36, RSAD2, RSRC1, RSRC2, RSRP1, RTN4, RUBCNL, RUMY1, RXRB, S1PR3, SACM1L, SAP18, SAXO4, SC5D, SCAMP5, SCFD2, SCG2, SCHIP1, SCN2A, SCN4B, SCO1, SDC4, SDCBP, SDHAF2, SDHAF3, SDHC, SDR9C7, SEC23A, SEC24A, SEC61B, SECTM1, SELE, SELENOI, SELENON, SELENOT, SEMA4G, SEMA6A, SEMA6D, SENP6, SEPTIN7, SERINC3, SERPINA5, SERPINB2, SERPINB5, SERPINB9, SERPING1, SESN1, SETMAR, SF3B1, SFPQ, SFRP1, SFXN4, SGCA, SGCB, SGK1, SGK3, SGPP1, SGTA, SH3BGRL, SHC1, SHE, SHISA2, SHISA5, SHKBP1, SHOC2, SHTN1, SINHCAF, SIRAL2, SIRPD, SIX3, SKA3, SKAP2, SKI, SLA, SLA2, SLC11A2, SLC12A5, SLC17A5, SLC1A1, SLC20A2, SLC25A24, SLC25A25, SLC25A3, SLC25A30, SLC25A31, SLC25A32, SLC25A38, SLC25A44, SLC25A48, SLC27A2, SLC30A7, SLC31A1, SLC35A3, SLC35A5, SLC35B2, SLC35F5, SLC38A2, SLC38A7, SLC39A1, SLC39A10, SLC40A1, SLC46A2, SLC4A7, SLC51A, SLC66A3, SLC6A1, SLC6A14, SLC6A2, SLC6A7, SLC71A1, SLC7A6, SLC7A8, SLC9A6, SLMAP, SLTM, SMAD1, SMAD4, SMAD5, SMARCA1, SMARCA2, SMARCA5, SMC4, SMG8, SMOC1, SMYD1, SMYD2, SNAP23, SNAPC1, SNAPIN, SNCA, SNCAIP, SNCG, SND1, SNN, SNRPD1, SNU13, SNX10, SNX14, SNX16, SNX18, SNX4, SOBP, SOCS2, SOCS5, SON, SORBS2, SORL1, SOSTDC1, SPAST, SPATA2, SPATA22, SPATA4, SPATA7, SPCS1, SPIN1, SPON1, SPOP, SPP1, SPRED1, SPTBN1, SPTBN5, SPTLC1, SPTSSA, SPTY2D1, SRGN, SRP19, SRSF10, SRSF4, SRSF6, SRSF9, SS18, SS18L1, SSX2IP, ST3GAL5, ST3GAL6, ST7, ST8SIA6, STAC, STAG1, STAMBP, STAR, STARD13, STAT1, STAT3, STC1, STIM2, STIMATE, STK25, STK26, STK3, STK35, STK38, STK38L, STMN1, STMP1, STON1, STRAP, STRIP1, STRN3, STX18, STX3, STXBP1, STXBP3, SUB1, SUCLA2, SUGP2, SULT4A1, SUMF1, SUMF2, SUMO3, SUPT4H1, SUSD1, SV2A, SV2B, SWAP70, SYAP1, SYNDIG1L, SYPL1, SYT11, SYT17, SYT4, SYTL2, TAC1, TACC2, TADA1, TAF13, TAF1A, TAF1D, TAF7, TAF8, TAGAP, TAP2, TAPBP, TARS3, TATDN3, TBC1D1, TBC1D14, TBC1D19, TBCC, TBX18, TC2N, TCAF1, TCEANC2, TCF12, TCHHL1, TDG, TDO2, TDP2, TDRD6, TEAD3, TEK, TENT5D, TES, TEX30, TFAP4, TFB2M, TFCP2, TFR2, TGFB1I1, TGFBR1, TGFBR2, TGIF1, THAP2, THAP6, THBD, THBS1, THEMIS, THG1L, THRA, THSD4, THUMPD2, THY1, TICAM2, TIFA, TIMM10B, TJP2, TKTL1, TLCD5, TLK2, TLNRD1, TLR10, TLR2, TLR4, TM7SF3, TM9SF3, TMBIM6, TMC4, TMCC1, TMEM109, TMEM128, TMEM14A, TMEM14C, TMEM161B, TMEM163, TMEM165, TMEM167A, TMEM167B, TMEM168, TMEM17, TMEM177, TMEM178A, TMEM182, TMEM184C, TMEM186, TMEM215, TMEM218, TMEM220, TMEM237, TMEM260, TMEM278, TMEM38A, TMEM39B, TMEM41B, TMEM45B, TMEM50B, TMEM68, TMEM87A, TMEM9B, TMOD2, TMOD4, TMPRSS4, TMX3, TMX4, TNFAIP8, TNFRSF21, TNFSF18, TNIP1, TNKS, TNPO2, TOE1, TOP2A, TOP2B, TOR1AIP2, TOR2A, TOX, TP53, TPD52, TPK1, TPM2, TPM4, TPRG1L, TRADD, TRAF5, TRARG1, TRIB1, TRIM10, TRIM11, TRIM2, TRIM44, TRIM63, TRIP4, TRMT10A, TRMT11, TRMT13, TRMT1L, TRMT5, TRPM7, TRPS1, TSEN15, TSEN2, TSLIG3A, TSPAN12, TSPAN13, TSPAN33, TSPAN5, TSPYL1, TSPYL4, TTC14, TTC3, TTC39B, TTC4, TTC9C, TTLL11, TTN, TUBGCP4, TUBGCP5, TVP23B, TWSG1, TXNL4B, TYK2, UBA2, UBA5, UBA6, UBAC2, UBD, UBE2D1, UBE2D2, UBE2D3, UBE2E2, UBE2F, UBE2G1, UBE2N, UBE2Q2, UBE2V1, UBE2Z, UBL3, UBLCP1, UBR7, UBXN2A, UCHL3, UCK1, UCP1, UEVLD, UFC1, UGP2, UGT1A1, UGT3A1, UHRF1, ULK2, UPK3B, UQCC4, USH2A, USP11, USP12, USP33, USP38, USP46, USP47, UTP23, UTP6, VAMP3, VCAM1, VCL, VCP, VEGFD, VEZF1, VEZT, VMA12, VMA21, VMA22, VPS26A, VPS35, VPS36, VPS37A, VPS45, VPS4B, VRK3, VSIG1, VSTM1, VTA1, VTI1A, VWA1, VWA8, WARS1, WASF3, WDR12, WDR13, WDR45B, WDR48, WDR75, WEE1, WHAMM, WIF1, WIPF3, WIPI2, WNT16, WNT2, WTAP, WWP2, XBP1, XRCC2, XRCC6, YBX3, YEATS2, YES1, YIPF6, YIPF7, YTHDC1, YTHDF3, YWHAB, YWHAE, YWHAQ, ZACN, ZAR1L, ZBTB21, ZCCHC24, ZCCHC3, ZDHHC17, ZFAND1, ZFAND3, ZFAND4, ZFP64, ZFX, ZFYVE16, ZHX1, ZMYND11, ZNF148, ZNF181, ZNF19, ZNF2, ZNF200, ZNF226, ZNF236, ZNF292, ZNF304, ZNF34, ZNF341, ZNF345, ZNF346, ZNF350, ZNF362, ZNF382, ZNF451, ZNF48, ZNF521, ZNF532, ZNF554, ZNF567, ZNF583, ZNF638, ZNF655, ZNF667, ZNF706, ZNF777, ZNF830, ZSCAN12, ZWINT, ZYG11B, ZZZ3
